Paper: PMC9461220 (part 5 of 5)
Source: Rummagene, which extracts columns of genes from supplementary tables. Genes are given as human symbols even where the study used another organism, and not in the table's order.

Column: 12967_2022_3612_MOESM4_ESM.xlsx-13_whole_serum_vs_CSF_EV-gene_name
Genes (1683): CIMIP2B, METRNL, FAM89A, ACOX2, TYROBP, PEX19, CDON, TMEM38B, ETFRF1, MT-ND6, ZNF8, FCGR1A, RPS4X, TMA7, IKZF3, FILIP1, CCDC28A, MYL6B, MIEN1, MTLN, ATP6V1F, NDUFS2, PLTP, SLC25A45, RPL35, SUN2, ATF7IP, PTPN12, ECI2, RPS16, KDM6B, DNALI1, TGFBI, CREB5, C12orf57, BICC1, DPCD, NBDY, FRMD6, POU2F2, ZDHHC4, RPS29, TUBG2, GUK1, MYLK, DCTN3, WDR62, RREB1, ADD2, ETFDH, RAB31, RPL10, MIDN, TMEM18, DMAP1, TMEM175, BEND5, ZNF350, CISD1, MRPL55, ONECUT3, LMBRD1, TNNC1, ALDH6A1, BLNK, ANP32B, PRX, TNXB, CELSR3, HOGA1, MSN, TRIM56, CRLF3, OLR1, HLA-DPA1, A2M, SWI5, NR2F6, ZFP3, FTL, SF3A2, STRIP2, ANKRD65, PRRC2C, SLC27A5, HLA-DPB1, NNAT, ATP2A3, ABCB10, CIAO2A, GALNT11, SEZ6L2, MOCS2, ERN1, DLG4, CZIB, FGF1, ECSIT, ERFE, RACK1, MMP24OS, TGFB1, CST3, PKIB, HBM, COX6A1, PDZRN3, TTI1, PPIF, BBLN, TAMM41, FAH, KCNQ4, HTRA1, SEC11A, CDH22, MUC2, COXFA4L2, VWA5A, DCAKD, CA5B, ALDH9A1, LY96, RGS1, SLC35F2, MTFR1L, EEF1B2, LMOD1, UQCRQ, DTNA, CD83, GLIS2, SGO1, ALAS2, GRM2, OCEL1, PF4, NHP2, RPS25, ROPN1L, FOXRED1, NME2, MYL5, EIF3F, NME4, RNF114, FBXO41, ATRAID, SPA17, FXYD1, DUOXA2, TLN1, MT-ND5, OSGEP, FAM167B, SRI, CACNA1D, HOPX, GON7, GZMH, ZNF274, MIDEAS, C14orf180, GNL3L, PDLIM4, CENPT, HSD17B10, BNIP3, PSTPIP2, NT5E, PHOSPHO1, ARPC2, ATP5MG, ZNF597, DTX3, PDZD11, CDKL2, SNRNP25, ATP5F1E, RPL27, ZSCAN18, TCF7, TCTA, TMCC2, PNPLA7, ADPRM, WDR45, TTC8, TIMM9, DTX1, SPAG6, CLDN2, BCL11A, HMGN3, LMO2, MCRIP2, MLLT6, ZCRB1, SDHC, OSR1, BICD2, SCNM1, LEMD3, NLRP1, GPR15, THYN1, ZNF316, NOTCH1, ASAP1, MARCHF8, RPS15, H3C10, NDUFB4, GPCPD1, SNTA1, GDI2, PPP1R42, RPS27, KBTBD8, C1QC, CFAP69, KIF14, TNFRSF13B, DERA, RPL13, FURIN, FHIP1A, GFI1B, DCBLD1, FHAD1, ZNF469, KLHDC9, COX7A1, ASS1, THBS1, COMMD6, JAM2, CHD6, AKR7A2, MRPL34, NFASC, GATAD2B, NDUFB1, HDDC2, SLC20A2, MC1R, MPIG6B, KRT3, PHACTR2, LRP12, SIPA1L3, S100A11, BRCA1, ZNF688, PPM1N, CHCHD1, AKR1C2, PPP3CC, NENF, MAPKAP1, ZNF292, FOLR1, BEND7, TMEM150A, SLC4A1, RNASE6, PIK3CD, LAT2, LYRM4, SESN1, CCDC74A, CLEC5A, TPK1, MFAP4, MRPS26, MATCAP1, DGKI, CA11, RASGEF1A, NMRK1, RPS3, COMP, CC2D2A, DNAJC4, MON1B, RPS27L, TMEM40, MSRA, AK1, BICRA, PAX5, HAX1, PHYHD1, SBDS, CHAF1A, PIP4K2A, PRDX5, AKR7A3, SNX17, KRCC1, GALNT6, COPE, EP300, VPS13A, ACAT1, FAM120AOS, RPS6KL1, ZKSCAN4, RPL14, COX6B1, RABL2A, EID1, CACNA1G, DNAI3, EPB41, SLC13A4, IFI27L2, ELP5, SERPIND1, HIVEP2, POU2F1, MICOS10, GSTM4, ACBD5, RNF168, RPS7, ACRBP, RPS19BP1, EFCAB7, PANK1, HBB, ARID1B, KRT36, HIBADH, FGFR2, TNRC6C, CARMIL2, RPS2, ECHS1, LMBRD2, METTL26, LIMS2, TMEM91, PCSK6, CRACD, ERICH3, ME2, GOSR2, COA3, MED7, RAPGEFL1, NDUFB8, KLHDC2, ZNF652, UQCRH, PRPF38B, DCLRE1C, XK, C1orf122, SYNE1, SPART, TMEM230, ANKRD54, BATF3, LIN9, ZNF565, MUC3A, SNRPA1, CHCHD5, COX17, TCEA3, CAMK4, TRIR, POLR3K, SKI, E2F3, MT3, ZNF367, RBP1, ITGB3, STK10, CCNDBP1, ALDH3A2, LTAP1, ETS2, LRCH4, BRWD3, MT1G, PNRC2, ANTKMT, ATRX, NDUFS8, PAAF1, MRPL27, TRPT1, MICOS13, ESD, RPS14, SCN2A, CIMAP1B, UQCR11, TIMM8B, RIOK3, IQGAP2, TBX1, COQ2, SHANK3, TCHH, TCP11L2, FANK1, GRAMD2B, RIN2, CACNA1A, SLC16A5, HNMT, RESF1, MEF2D, NDUFAF8, MTRF1, TMEM167B, ASAP2, CYS1, JRK, EYA4, LXN, BOD1L1, RGS9BP, CCDC88C, TIMM10B, FBXL5, B4GALNT1, COX5B, EIF1, CD22, UQCR10, PRELP, C16orf86, TCEAL8, KSR2, FGF2, ARG2, E2F7, PDE3B, COMMD1, NINJ1, GPATCH1, COPS8, POMC, TPD52L1, LTB, SEC62, SDHAF3, C6orf132, NDUFB6, SLFN5, STON1, COL4A4, CLCN4, FAU, CSMD2, SEPTIN9, FAM110A, MAPDA, COL1A2, GRHPR, POFUT4, SEC31A, ABO, LILRB4, RASGRF2, BST2, BANK1, RPLP1, RBM38, MRPS15, GPX1, TSC2, SYNM, CD86, SLC45A3, ZFP90, RIDA, TCEAL1, UBL7, ARMC3, GSPT1, MARCO, CIB1, PRMT2IP, SUCLG1, CAPSL, BCAT2, HMCN1, MNX1, ELOB, RBM47, DAPK1, FABP3, ITGA2B, ARMCX2, VASH2, CLTB, SEMA7A, SELENBP1, GDF7, DNPH1, COX7A2, SLC38A5, COX7A2L, SCLT1, HAGH, ATP5MC2, NEXN, SMOX, DRC2, FZD5, INMT, MAP2K7, LYG1, APBB1, NLRC5, TANGO6, DRC4, ABHD8, SPECC1L, ZC3H12A, CHST12, BAZ1A, CDC16, SIRAL2, PARP14, SDHAF2, PWWP3B, RPL4, SPEF2, CSF1R, TMEM134, NDUFB2, RBM4B, ATG3, TAGLN, COX4I1, C7, CD14, BHLHE41, FBRS, PCSK1N, MYT1, RHOU, COL18A1, ALDH2, TUBA1B, FTH1, BCL2L2, CCDC88B, PACRG, TIMMDC1, ZNF516, PDE6B, PELP1, RPL31, PGF, ATG16L1, SLC43A2, B9D1, ARFRP1, PRXL2A, SIM2, RET, TPM1, RAB34, TSPAN9, C17orf75, C1S, BRI3, ARHGEF1, TRIM58, KLHDC8B, FGD6, RBM28, HIPK2, RPL13A, CACNA2D4, HOATZ, PARM1, SPAG8, BCORL1, DCN, MRPL41, RNF5, JAK3, DENND6A, CLSPN, PEBP1, NQO2, CTSK, CSTPP1, TRIM36, C19orf53, KAT6A, ZBED2, RPL11, RPS20, DUSP16, CA2, SLC25A11, DHRS4, KRT23, LDOC1, CEP135, CA1, TRPV4, UQCRFS1, ARPC3, RAB3IL1, UNC13C, PRR12, PEF1, STK11IP, SMIM5, SERGEF, STRADA, BRD4, UBE2D4, NINL, STK16, EMILIN2, KCNK2, SERPINF1, VAT1L, AKNA, ADISSP, HPGDS, WDR44, DRC12, COX7C, SMC4, SAMM50, IFT20, BIN1, STX5, SMDT1, NKX3-2, PGM1, ACTA2, HLA-DRA, TBCE, TREM2, AKR1C1, RPL24, ARL5A, PSMB6, HMGB3, NUDT16, ZDHHC13, GJC1, TRIM69, SCART1, SPACA9, RAMP2, SETDB2, KIAA0513, TEAD4, LAP3, COA6, PPP1R1B, ZCCHC24, FBXW7, ZDHHC14, SPATA18, MPC2, SAT2, ETS1, CORO2B, ROMO1, ARRB2, MRAS, ANKRD26, USP2, FAM120C, WASHC3, RGCC, ZNF75A, SEPTIN4, NME5, BIRC3, VPS25, KIF9, TMC8, BCL2L15, TMEM14B, SH3D19, BCL6B, TMTC1, RPL5, DAW1, DHRS12, KMT2D, VPS45, RPS27A, IER2, TECPR2, ZNF708, VSIG2, IMMP2L, SMIM19, HEBP1, PDK4, ALDH4A1, LACTB, OSBPL1A, GABARAPL1, SLC39A10, RSPH1, RPS13, PTPN13, DECR1, GATA2, DYNC2LI1, ANKRD12, TNFAIP2, FHDC1, CIAO2B, TXNRD2, FLVCR2, DNAJC3, RPL39L, NDUFV1, S100B, NDUFA11, GCDH, TIMM10, GZMA, SRP14, CFAP43, METTL9, CALM1, HSPA6, SULT1C4, SGO2, CDC7, CCDC90B, TNFRSF13C, TFAP2C, CHMP4B, TSEN15, RPL27A, SURF2, GPX4, SLC8A1, IMP3, UBA52, ZNF596, IPO13, ARHGEF37, PLCG2, KLHL21, LILRA2, KRT13, PRTG, SORBS1, CRADD, RBBP8NL, NDUFA9, CHCHD2, ECH1, NFU1, ZNF25, ARMCX1, PDHB, CCDC60, EFHC2, RAPH1, POLR2J, COXFA4, HLA-DMA, AP1S2, MSRB2, PKIG, DTL, SLC35B3, NDUFB7, AK6, NFE2, RNF44, CBFA2T2, MS4A7, ACADM, KCNJ5, COA8, GPX3, FAM81B, USE1, PPBP, RSRC1, BHMT2, BCL9L, BLCAP, ODAD4, NDUFA10, ARID1A, C1orf54, BCL11B, LRRC23, NFS1, MIOS, PGAM1, DYNLT4, PRRC2B, SELENOM, DDAH1, GSTP1, ACAD8, OSCP1, COA4, HMGN5, PPFIBP2, DCDC2, OGN, NUDT14, COL11A2, CACNG8, RPL32, METRN, FUNDC2, MT1F, C3orf18, BCL7A, DENND1C, TOMM7, HSD17B14, PPP1R9B, QKI, NSMCE1, TTR, RPL37A, DIXDC1, ATRNL1, MTUS2, HSPB6, CLEC9A, GRK2, GBGT1, SUSD3, CISD3, NRGN, LANCL3, PSMF1, RPS12, SLC25A18, SCP2, TLE3, LRP2, RTKN2, TTN, RPL23, MYH9, AIF1, LSM3, GMPR2, MPC1, NUPR1, CSTA, BAG1, RPL28, PPCS, PACSIN1, MAPK10, PLA2R1, PRRT4, ACAP2, CFAP95, SAMD14, RASSF1, NANP, NAXE, RRAS, COX8A, IGFBP6, CENPI, MAP2K3, MTR, SLC25A6, RBP4, GTF2H5, BRD3OS, PMM1, BTNL9, SERF2, COX7B, SPMIP6, TUSC2, RBM33, VEGFB, TAF3, KLHL3, SOBP, PEX39, F8, MITF, SPATA17, SMARCC2, CSTB, ANKRD35, CYB5A, IL18, NEMP1, PXMP2, FOXO3, HLA-DQB1, DDAH2, RAP1GAP2, FGF9, PEA15, PFDN5, PLGRKT, STAG1, OGFRL1, ZNHIT1, HIRIP3, CCDC159, ARAP2, CCP110, ARFGEF3, CREM, RPL22, MRPS14, COX5A, RARRES2, NDRG2, ADPRS, PABIR1, RPL12, MRO, OSBPL9, PILRA, SLC2A3, PLP1, TMEM208, DNM1, UMAD1, SMIM26, NDUFA5, PSMG2, CRYZ, STK33, CBR1, THNSL2, COX16, TET2, ATP5F1A, UROD, ZFAND2A, GRIN2D, ST8SIA3, STX8, MEDAG, NEDD4L, PTMA, CCNJ, FOXP4, HES2, TIMM17B, SCFD1, ZNF106, EPOP, LAGE3, MEIS3, GTF3C6, GPT2, LCMT1, RILP, UBXN11, PMFBP1, RGL1, TCEAL9, LDHB, MAPK4, CRACR2A, C3AR1, NWD1, MYO1G, ARHGAP17, R3HDM4, SELENOK, MYO9B, IFI35, RPL39, KHDRBS3, KIF2A, LAMTOR5, GPALPP1, KLHL5, SIRT2, MOK, PRF1, ZNF609, NTAN1, PPCDC, TMEM14C, IGF2BP3, COMMD9, NANS, CROT, RPL9, SUMO3, NACA, MAP3K13, HSPBP1, RRAGD, ARHGAP30, MILR1, ACSL1, VMO1, MORN5, MDH1B, MED12, RND2, ATP5MC3, GFAP, PYM1, KDR, MECP2, NUDT16L1, SHLD1, HBA2, MECOM, NHERF2, PPP1R7, MYL6, BDH2, CYSTM1, SNX3, COPS9, MRPS24, FUZ, ARHGEF15, GPR34, FCN1, NET1, ACSS3, DGKD, TMEM258, ARL2, ATP8B1, C1QB, MRFAP1, DCAF16, CYP4F3, ATP5PF, DCUN1D2, NPHP4, RILPL1, EFHD1, MARK1, DENND2A, C22orf39, NAA20, AURKB, TPGS2, TCFL5, VPS11, TFCP2L1, APOO, HIGD2A, ZC3H6, DNAH6, BRD9, CDH24, ATP5MJ, NT5DC1, PDZD2, AIFM3, C1orf162, TNK2, NUDT1, ACVR1C, UGGT2, SBNO2, RPS11, GNG5, LTC4S, INSYN1, EDF1, RIN3, CREB3L2, BRCA2, LTA, HIKESHI, RPS23, SSU72, ZBTB7A, LYSET, NDUFS6, ATOX1, ZC3H18, MT-ATP8, EIF3G, RARB, ARNT2, THAP4, CEP85L, SWT1, ANP32E, MGP, HPGD, ECHDC3, IFTAP, VAMP8, MXRA8, KIF21B, SH3RF2, NME9, NAA10, TNIK, RNF130, ATP11A, NEDD4, HINT3, QPRT, NTRK2, BLVRB, ZC2HC1C, RNASE1, LPXN, MFAP5, ATP5PO, CHCHD7, PFDN1, GBE1, BANF1, PRRC2A, PLEKHG1, RUFY1, CDO1, TMEM256, YOD1, LAMTOR4, C3, MMAB, REEP2, SUN1, WDR38, MAST3, FCER1G, PLEK2, UQCRC2, ARID4B, CYP27A1, CETN2, CTSH, UFSP2, RPS8, POLR2L, CCDC18, NTPCR, KLHL11, PDGFRB, LRRIQ1, TERT, OTUD7A, CAVIN3, TUBA4B, ATG7, BTAF1, CAVIN2, ABAT, RPL10A, FEZ2, TMEM218, CAB39L, YIF1A, IFT70A, FCGR2A, FLNA, COQ9, SPRYD3, ACY3, ALOX5AP, CCDC40, DRC9, HEMGN, AKAP19, SGK1, NDUFAF3, BAZ2A, SNCA, POLR3G, KCNK6, HLA-DRB1, CLIP3, FAM13A, PKD1, TNRC18, HBA1, TRAPPC2, RHOQ, PACS1, CCDC180, CAMLG, SH3TC2, DCUN1D1, IFT43, ARMC9, DNAJB2, CRTAP, ZNF226, RNF135, PTPN23, ARL3, EBI3, TRIM3, SMIM14, RPS9, HOXB13, PLAAT3, SIRT5, UBL5, NPC2, NCOR2, ANP32A, UQCRB, WDR86, DPM3, PITX2, TRANK1, TZMP1, TNFSF12, HADHA, ATP2B2, IFT22, IDH2, GRAP2, EIF3L, KLHDC3, KRT10, DYSF, ISCU, FITM2, MYBL1, SLPI, RNF7, ZNF35, TATDN3, FBLN1, MCAT, KLF13, RPS18, OBSCN, SUMO1, RPL7A, PALS1, ECHDC2, PCP4, PROX1, ZUP1, ATP6V1B2, ALKBH7, NOVA2, SH2D3C, SLC22A23, FOXK1, TGFB3, EFEMP2, TMEM126B, SNU13, MRPL48, VSIG4, BRD3, ZC3H13, SLC41A1, MGAM, LCOR, SHPRH, CAPS, RPL29, SLC1A3, SMIM20, RPL41, MORN4, IGFBP7, DMAC1, CD226, TMEM219, COQ10A, COX14, POMT1, CPT2, BLOC1S1, DBI, SORBS2, PPP1R12B, MEGF6, CFAP45, ZC3H12D, PARK7, BABAM1, ZNF462, CFD, TMEM131L, ARV1, CCDC171, FBXL7, TIPE3, MRPL20, GATAD2A, CHURC1, HSD17B11, TMEM98, PAXX, RIBC2, NDUFA3, COPRS, PTGDS, PIN1, GSTM1, PITPNM3, CLCN7, MYO18A, GATM, NELL2, OST4, TNFRSF21, GSTK1, NPHP1, VDR, CRB1, CIC, GSTM3, DAAM1, DMTN, PNPLA4, FOXI2, DACT1, LSM7, STX12, JAG2, AHCYL2, DGCR6L, TRIM10, NDUFC1, SLC2A12, MPV17, EIF3K, VAMP5, RPS21, MORN2, HIGD1A, SEMA4D, CLTA, RPL30, DUSP23, KMT2B, DRAM2, ZNF112, IGF2, SETD1B, TMEM41B, TOP1, MORC2, MRPS21, RAB17, CMIP, HAUS4, CD74, MORC3, ANAPC16, H2AC11, TSSK4, FAM76B, PARL, SLC25A37, ALDH1A2, EPHX2, PPP2R3C, DYRK4, LSM10, PRADC1, DNAH7, MAP7, DNAI7, ATP5MF, KIF5C, ZHX3, ZMYND10, LAMTOR3, CLEC10A, EHBP1L1, MBP, ARLN, SOD3, ZNF264, SPAG7, TSHZ2, FXYD6, SURF1, CPQ, GALM, FOXC1, PHYH, MUC6, FRZB, CREBL2, AIP, NAA38, GOT2, PNKD, TSPO, PMVK, ADAP2, SDHD, BABAM2, PIWIL4, SNX7, CSRP1, SMCO4, TRDMT1, UQCC5, PLPBP, NDC80, CORO7, RPL18, ARMH1, MS4A6A, PPP2CB, CCR5, POM121, TBX21, FNBP1, ENTPD1, ZNF777, RUBCN, NDUFB5, TMEM141, HLA-DMB, METTL2B, HSPB8, CFAP96, LGI4, VIM, RFC3, FIS1, PIGP, NDUFS3, NPM2, CITED2, GSTM5, MOAP1, INCENP, CCL2, VCF2, UBL3, STX1A, DNMT1, H1-4, NDUFB3, ATAD5, RPL37, RPL35A, SEC14L1, NRXN2, FBN3, FAM117B, UBE2O, IDH3G, SLC12A6, PREPL, RAB6B, ERMAP, ANKRD11, SPOCK3, SELENOW, LCA5, G0S2, SMIM10, NDUFA12, NEDD8, NEU3, ATP5F1D, ZNF880, CCNB1IP1, PIK3CA, COPS6, RPL15, SF3B5, UCHL1, TXK, VPS26C, KCTD12, VTI1B, HIVEP3, CFAP210, LPAR1, PRKAR2B, PTGS1, MAGED1, EPHB6, LAMP3, CFAP36, RPS5, KCNH3, S100A10, SVBP, KRT38, CEMIP, TELO2, CIT, ANXA4, PLEKHB1, THTPA, MAK16, SAP18, UBAP2, DOCK9, NAV1, PASK, SPEN, CLDN11, ARHGEF18, CFH, ACYP2, UTRN, HAMP, LGALS1, BCL7C, PTRHD1, YLPM1, MYRF, CREB3L3, UFC1, FAM229B, RRAD, CFAP52, MUC5B, NICOL1, PDCD5, IFITM3, VWCE, RUNX3, FHL1, HS6ST2, OARD1, PROS1, GYG1, IFFO2, ZDHHC18, CFAP276, ATPAF1, VSTM4, GSTA4, HAAO, SLC6A12, POLE2, TBC1D19, SETD1A, RNF169, FARS2, PFKFB2, SCCPDH, FOLR2, MNS1, MAN1A2, SRRM3, ADI1, CARD11, SMC1A, ABHD4, GLUL, CCNJL, CLEC11A, NES, EFCAB13, ZNF875, NDUFA1, FDX1, SELENOH, EOMES, TMEM60, ZNF107, ACTR1B, ROR1, CHCHD10, PURG, CD28, STYXL1, CD33, OGDHL, HOXA13, RRAGA, RPS24, RPL18A, RNF113A, BRK1, ZBED11, APOBR, SBK1, ITGB1BP1, IFT38, RWDD1, DUSP3, CUTA, HSPB1, DRC1, RPL19, MPI, ATP1A2, APOE, RGS4, MRPS33, PRPS1, ANAPC11, HAVCR2, ANAPC13, GRIK2, TXN2, TENT5C, MGST2, HDAC11, DYNLL1, FAM78A, RPS6, SEC61B, PIM1, PLCB1, URM1, NLRC3, RPS15A, NBL1, ADPRH, NDUFA2, TTF1, NDUFA6, ENPP6, GET3, FHIT, KCNJ12, CYB5R2, NAGK, GIGYF1, PYGO2, PLA2G5, WDR13, CREBBP, MEA1, E2F2, PADI4, GPRIN1, SNAPC4, SLC6A13, UBR1, MBNL3, RPL3, RPL38, RTL8C, SQOR, MAGED2, BEX3, GPD1L, C1R, ECI1, LETMD1, ATRIP, MRTFA, PLEKHA6, IL1R1, NDUFS7, FBXL16, CELSR2, GEM, EFEMP1, MAGEA3, RSPH4A, RNF181, UXT, ETFB, FEZ1, ATP5ME, TPT1, TNRC6B, CRABP1, GPLD1, PHPT1, PRICKLE2

Column: 12967_2022_3612_MOESM4_ESM.xlsx-14_whole_serum_vs_whole_CSF-gene_id
Genes (531): CCND3, IFI27, GAPT, CMIP, CCL5, BOD1L1, SH3PXD2A, BCL11B, RIPOR2, EIF5B, SLC24A1, NCOR1, HBB, PLEKHA4, ZC3H12D, TNIP1, FAM78A, ZC3H13, H2BC5, CCDC7, LDLRAD4, CDKN2D, SEMA4D, WDR91, NCF2, H2BC21, FCGR3B, CHAF1A, THAP7, FPR1, CORO1A, TMSB4X, IFITM2, KDM6B, KLF9, IGFBP5, AKAP13, GYPC, TRAK2, LANCL3, GIMAP4, FAM228B, TELO2, MBD5, DYNLRB1, RNF213, SGMS1, RAC2, WASF3, RABGAP1L, MMD, GSTM2, DOK2, PLEKHO2, PITPNM3, PTPRN2, KDM5A, H2BC4, LIMD2, PHF14, CD22, MARCHF8, MAN1A2, SMAP2, PLEKHO1, PDE5A, CNOT6L, CHD2, TESPA1, MYLK, DYSF, PRMT2IP, GIGYF2, ABO, FXYD5, NIN, MGLL, RCSD1, AKNA, PREX1, RGS18, ADIPOR1, PGM5, MAP4K4, SKI, IGSF6, DYRK1B, IKZF3, SEC14L1, FAM120C, ATF7IP, SOX6, ZZEF1, PTGS1, ZNF609, KCNK6, HIRIP3, ANKRD12, EOMES, RASSF2, MKRN1, PPDPF, CSK, ATP9B, ISG20, TGFB1, SMC1A, GID4, ITGB3, NEDD9, FILIP1L, SPTAN1, RIN3, RASSF5, MAP2K3, SMOX, CHMP7, FHDC1, ITGAL, UCP2, POU2F2, VWF, ZC3H18, FNBP1, PSAPL1, KLHDC7A, C9orf78, CCND2, ZNF462, HDAC5, PAX5, TCEAL3, NFAM1, VASH1, TMEM71, CA1, PRAM1, ZNHIT6, PICK1, YPEL3, FAM110A, INPP5D, CARMIL2, SESN3, MORC3, MNDA, DOCK9, TMCC2, GMIP, SMARCA2, PF4, LCP1, TAF15, PELP1, KMT2C, ATRX, ADD2, BRWD3, AKAP19, SH3BP1, CCDC88C, MRTFA, PRPF38B, BOC, TAOK3, WIPF1, TUT7, MYO1F, HCLS1, RBM38, TNFSF13B, GPATCH1, IL32, SP110, TYROBP, ZSWIM9, TECPR2, FOXO3, LAPTM5, DOCK11, TCEAL4, LRRK2, MBNL3, HIPK2, XK, NR3C1, EIF4ENIF1, BTN3A2, CD226, EFHD2, MAX, ITGAM, GMFG, ITGB2, TCP11L2, TPM1, RPLP2, GSTM3, SSBP3, TC2N, CORO7, HMGN5, STK38, EP300, KIF21B, MECOM, DEF6, ETS1, FBXW7, FGR, TNFRSF13B, SEPTIN1, UBAP2, SMARCC2, SH2D3C, AKAP10, APCDD1, TRANK1, RIMKLB, FAXDC2, CBFA2T2, SEC62, LRCH4, FAAP20, TMEM91, MUC2, PTPN18, UTRN, NFATC2, PRRC2C, FBN1, POLR3GL, TSPAN33, CENPB, ABI3, NT5M, SLFN5, FRAT2, GNAZ, WNK1, LEF1, RPL28, EFCAB6, BICRA, S1PR4, EGF, BEX4, ZEB1, NUBPL, IFI16, TFEB, ZC3H4, APOBR, CD37, CASC3, MUC5B, ZDHHC14, AIF1, ID4, JAK3, C14orf132, ZBTB34, PTPN6, CREBBP, DOCK8, PDE3B, LYL1, CD3E, MIDEAS, PPP1R18, EPSTI1, CCDC88B, HSPA12B, IL16, ERICH1, TMC8, RASGRP2, TSSC4, MON1B, CGNL1, MLH3, ARHGAP4, PGLYRP1, EHD3, MLLT6, MYO1G, MAF, ACRBP, BRD4, RNF168, TMEM175, DMTN, RUFY1, MX1, NCKAP1L, PLAAT4, ARID1B, ELMO1, ITGA2B, H2AC11, MTURN, SPI1, SYNPO, TBX21, MSN, GRAP2, TAF3, CLDN5, BIRC3, ACSS1, LTB, HBA1, TNFRSF1B, CCDC69, OBSCN, TLN1, C5AR1, ARHGAP45, SCN2A, CAVIN2, ATRNL1, NSMAF, STK10, UBXN1, FBXO7, RPL36AL, LIMS2, SYK, CREB5, SLC22A23, GSPT1, NFE2, RNF20, EIF3J, BCL6B, SPOCK2, GSAP, ZRSR2, LDLRAP1, CYTH4, CACNA1A, GPSM3, PTK2B, HSPA1A, MOSPD3, KAT6A, TBC1D10C, BRD9, MAP3K7CL, UNC13D, POLR3G, ACAP1, FCGRT, ITSN2, PBX1, PLEK, ABCA4, PSORS1C1, ZYX, VAMP2, ANP32A, MAML3, TAPBPL, GFI1B, HOMER2, ZNF736, TPM4, MYO18A, ATOSB, MC1R, IKZF1, ATOSA, NEXN, R3HDM4, CCDC18, HLA-DRA, RYR1, EFCAB11, ZBTB7C, SELL, CHD6, IGIP, ARHGAP30, WDR44, ARHGDIB, CFAP69, ZBTB4, H2AC6, TRIM56, FERMT3, EVL, IFI44L, ABR, ZC3H6, DMD, HEMGN, SASH3, SH3BGRL3, GAS2L1, EPB41, ARID4B, TAGLN2, ARHGAP25, PIK3CD, KCNMA1, CALM3, BNIP3L, ZNF253, ARHGAP9, RPL36, KIAA0513, HLA-DPB1, SPTB, NES, SECISBP2, S100A9, BCL11A, TRIM22, YOD1, CHD3, SAMD14, DOK3, HIVEP2, RIT1, GNG7, FLI1, HBA2, FMNL1, NLRC5, MLLT1, TNS1, BAZ1A, UBTF, TENT5C, CEP85L, SLC25A37, CNTRL, GPT2, ISG15, H1-4, SNCA, LSP1, SETD1B, NTRK3, NLRC3, CD74, ASGR1, PIWIL4, OSTM1, CCDC180, ANP32E, NOP53, DTX1, PPBP, TRIM58, GLT1D1, LST1, ADCY5, MEF2C, ZBTB16, MYEF2, GRK2, NLRP1, HRK, HCK, ITPKB, FGD3, TCF7, RIOK3, TSHZ2, CD7, RAB13, S100A8, EHBP1L1, PIP4K2A, NHERF2, MAFB, RASAL3, MPP1, SNN, BANK1, TXNIP, ERG, GAB2, CYTIP, PPFIA1, MYH9, KCNH5, WAS, TNXB, IQSEC1, EPHB6, RORA, PTMA, RHOBTB1, MOB3A, NCOR2, ARHGAP31, STXBP2, FN3K, SLC4A1, CIRSR, MUC6, SLC45A3, CPNE5, KRT3, GIMAP7, IGF2, ZBTB37, PLEKHJ1, ANP32B, STAT5A, BIN2, NRGN, TRIM44, TSPOAP1, GDF7, SAMHD1, HMBOX1, TSC22D3, CCDC9, PPP1R9B, CMTM3, SART1, CIC, YLPM1, FOXI2, CARD11, JRK, ZBTB7A, PRKAR2B

Column: 12967_2022_3612_MOESM4_ESM.xlsx-14_whole_serum_vs_whole_CSF-gene_name
Genes (533): TSSC4, MOSPD3, NSMAF, ISG15, CCDC180, PLEK, WDR91, ARHGAP25, EHD3, GNG7, CSK, CD22, CGNL1, CHMP7, CCDC18, DOCK8, UBTF, ABR, PIWIL4, TFEB, PGLYRP1, TBX21, ADD2, CCND3, ZSWIM9, PHF14, GSPT1, SOX6, CCDC7, CD226, UBXN1, C9orf78, FGR, NTRK3, ARID1B, FAAP20, VASH1, KLF9, ZC3H13, LIMS2, ZC3H12D, ERICH1, SPI1, ITGB3, CREBBP, FNBP1, PRKAR2B, JRK, TSHZ2, TAF3, ZBTB37, ANP32E, PLEKHA4, ZRSR2, GIGYF2, SMARCC2, ZZEF1, PTPN6, STXBP2, KIF21B, TCEAL4, YLPM1, MAP4K4, NR3C1, TNFSF13B, ATRNL1, BRWD3, MON1B, GMFG, SASH3, PSORS1C1, IGSF6, CDKN2D, ZBTB4, IGFBP5, SEC62, RUFY1, HCK, ELMO1, MYO18A, MAML3, TELO2, TC2N, ABI3, ASGR1, POU2F2, HEMGN, RASSF2, KRT3, PELP1, ACSS1, NCF2, ITGB2, GDF7, TRANK1, H2BC5, NCOR1, TAGLN2, HDAC5, EP300, TYROBP, EPSTI1, ZNF462, ANP32B, APOBR, GPATCH1, FBN1, SLC25A37, MT-ND6, SGMS1, PRPF38B, CHD6, WASF3, FHDC1, WAS, LAPTM5, LSP1, SLC24A1, BCL6B, CEP85L, SH3PXD2A, BAZ1A, MBD5, MRTFA, KCNMA1, DYSF, GLT1D1, FAM228B, PDE3B, TECPR2, TBC1D10C, PAX5, FOXO3, CNOT6L, MECOM, ARHGAP31, ARHGAP9, PLEKHO1, HBA1, TRIM58, SAMD14, INPP5D, ATP9B, AIF1, CREB5, ERG, DOCK11, FCGR3B, FBXO7, LANCL3, ZDHHC14, OBSCN, NUBPL, POLR3G, MT-CYB, RCSD1, GID4, TGFB1, MGLL, CCL5, PLEKHJ1, RPL36, NFAM1, GFI1B, TRIM22, CA1, CORO1A, TMCC2, PRMT2IP, ISG20, DEF6, APCDD1, IGF2, ACAP1, DOK2, CARMIL2, EVL, GPSM3, PLAAT4, EHBP1L1, RIPOR2, PTPN18, EOMES, GSAP, RPL36AL, TSPAN33, PICK1, LRRK2, CBFA2T2, TAF15, EPHB6, FRAT2, FILIP1L, ZBTB7C, S100A9, TENT5C, ZNHIT6, TPM4, GIMAP4, CORO7, TSPOAP1, TCEAL3, MLLT6, NIN, VWF, CD7, PPBP, SAMHD1, CAVIN2, SNN, TMEM175, NES, H2AC11, TNIP1, HMGN5, FERMT3, SPOCK2, ZBTB34, STK38, EPB41, TLN1, PPDPF, NT5M, NLRC5, SECISBP2, MTURN, FCGRT, PTMA, ITGAM, DYRK1B, PLEKHO2, KLHDC7A, TMSB4X, RBM38, ZC3H6, MLH3, MAF, ITGA2B, FGD3, CHAF1A, AKAP19, YOD1, SNCA, ATF7IP, SMC1A, FAXDC2, FAM78A, NLRC3, ATRX, SESN3, MSN, TMC8, ZEB1, KCNK6, SPTAN1, MYO1F, KMT2C, MLLT1, ARHGAP30, CCND2, SEC14L1, GSTM2, SMARCA2, TNFRSF1B, STK10, EIF3J, PGM5, ITPKB, MYO1G, LIMD2, MX1, RIOK3, ZNF736, NCKAP1L, HRK, SEPTIN1, ACRBP, AKAP10, KDM6B, SART1, MKRN1, CMTM3, MMD, TAOK3, BIRC3, RAC2, MOB3A, SH2D3C, ZBTB16, HSPA12B, CASC3, TMEM91, NFATC2, RNF20, LEF1, IGIP, BRD4, BANK1, TCP11L2, HIPK2, BNIP3L, CCDC88C, PTK2B, GRAP2, SLC22A23, CFAP69, MT-ND3, RNF168, HIVEP2, TESPA1, ZNF609, CYTH4, KIAA0513, CYTIP, VAMP2, DOK3, EFCAB6, TRAK2, PIP4K2A, SSBP3, LST1, PPP1R18, RASGRP2, SYNPO, PDE5A, ITGAL, NOP53, BEX4, ARHGAP4, SMOX, LTB, SH3BP1, MAFB, THAP7, LDLRAP1, TRIM56, AKNA, EIF5B, SMAP2, BCL11A, TAPBPL, MT-ND1, JAK3, ZYX, GMIP, MNDA, CHD2, SH3BGRL3, ADCY5, OSTM1, STAT5A, ABO, UBAP2, GRK2, DMTN, ARID4B, SCN2A, LRCH4, MUC5B, GIMAP7, MUC2, MYEF2, EFCAB11, UTRN, R3HDM4, SETD1B, ADIPOR1, CLDN5, MEF2C, MORC3, TNFRSF13B, ANP32A, HOMER2, GYPC, BOC, ID4, ABCA4, TRIM44, EIF4ENIF1, HLA-DPB1, RIT1, HLA-DRA, FOXI2, S100A8, NCOR2, GAB2, PITPNM3, NEXN, MT-ND5, RAB13, WDR44, MARCHF8, PREX1, RPL28, SLC4A1, MIDEAS, TNXB, BRD9, FLI1, EFHD2, ZC3H18, CARD11, FMNL1, CMIP, GNAZ, KCNH5, EGF, POLR3GL, ETS1, MPP1, GAS2L1, BIN2, UCP2, CCDC88B, PBX1, ITSN2, SPTB, CENPB, UNC13D, CPNE5, FXYD5, CD37, SP110, MYH9, PRAM1, TCF7, LYL1, IKZF3, CD74, PSAPL1, PIK3CD, MAP3K7CL, ZNF253, GAPT, IL16, FAM110A, SKI, PPFIA1, RORA, BTN3A2, DYNLRB1, AKAP13, CACNA1A, BICRA, HBA2, CHD3, C5AR1, RIN3, CNTRL, HMBOX1, IFI44L, NHERF2, PTPRN2, XK, MT-ND2, H1-4, CCDC9, DOCK9, GPT2, IFITM2, RHOBTB1, YPEL3, CALM3, MAX, S1PR4, RASAL3, ANKRD12, ATOSA, MBNL3, IFI16, IQSEC1, LCP1, RPLP2, MC1R, PF4, ZBTB7A, HSPA1A, ARHGDIB, CIRSR, MYLK, TPM1, SEMA4D, CD3E, SYK, RGS18, TMEM71, CCDC69, IKZF1, TXNIP, BCL11B, BOD1L1, FBXW7, MUC6, DTX1, RIMKLB, HBB, WIPF1, PPP1R9B, NRGN, H2AC6, H2BC21, C14orf132, FAM120C, DMD, WNK1, FN3K, TSC22D3, MAN1A2, RASSF5, HIRIP3, GSTM3, TUT7, KDM5A, PTGS1, NFE2, PRRC2C, FPR1, KAT6A, LDLRAD4, SLFN5, IL32, ATOSB, NEDD9, NLRP1, IFI27, CIC, RYR1, MAP2K3, SLC45A3, HCLS1, TNS1, SELL, RABGAP1L
